Paper: PMC10770949
Gene lists read by software from the paper's tables and supplementary files (Rummagene). Names were converted to human gene symbols, whatever the organism studied; row order is not kept.

Column: 12935_2024_Article_3209.nxml--Type
Caption: be applied in the detection, evaluation of prognosis, and therapeutic guidance of cancer (Table **2**)  ctDNA as biomarkers in gastric cancerMutationHighARID1API3KCAHER2CDC27MET amplificationEBVFGFR2MethylationE-calmodulinHyperRASSF1APCDH10APCSHP1ERReprimoSEMA3B3OST2TFPI2XAF1RPRMLRUNX3SFRP2ZIC1 + HOXD10 + RUNX3MINT2THBS1SOX-17Wif-1TIMP-3
Genes (16): APBA2 APC ARID1A CDC27 ERBB2 FGFR2 PCDH10 RASSF1 RPRML RUNX3 SEMA3B SFRP2 TFPI2 THBS1 TIMP3 XAF1
